Gene lists read by software from the paper's tables and supplementary files (Rummagene). Names were converted to human gene symbols, whatever the organism studied; row order is not kept.

Genes (9): MAGEA3, SMC1B, MAGEA4, MAGEA1, MAGEA11, BRDT, GNGT1, MAGEA6, ACTL8
Column: 41541_2026_1503_MOESM1_ESM.pdf-0-Gene; 41541_2026_1503_MOESM1_ESM.pdf-4-Cell_line

Genes (8): MAGEA11, GNGT1, MAGEA6, MAGEA4, MAGEA3, BRDT, MAGEA1, SMC1B
Column: 41541_2026_1503_MOESM1_ESM.pdf-1-Gene

Genes (5): GNGT1, SMC1B, MAGEA3, MAGEA6, MAGEA1
Column: 41541_2026_1503_MOESM1_ESM.pdf-2-Gene

Paper: PMC13639008
